Paper: PMC7953759
Source: Rummagene, which extracts columns of genes from supplementary tables. Genes are given as human symbols even where the study used another organism, and not in the table's order.

Column: 12864_2021_Article_7425.nxml--Cluster
Caption: P treatments. These clusters were identified in the same or close marker intervals (Fig. **4**)  Joint QTL analysis results for pleiotropic QTL in clustersC1RTNC2RRSC3C4C5ROSAC6C7
Genes (6): C2 C3 C4A C5 C6 C7
